Gene lists read by software from the paper's tables and supplementary files (Rummagene). Names were converted to human gene symbols, whatever the organism studied; row order is not kept.

Genes (5): FMNL3 WBP1 WBP2 WWP1 WWP2
Column: main.nxml-Table_2-Sample

Paper: PMC11133659
